Source: Rummagene, which extracts columns of genes from supplementary tables. Genes are given as human symbols even where the study used another organism, and not in the table's order.

Genes (49): CLCN7 ETFDH F9 GCK GJC1 GLDC GNPDA1 GPHN GTPBP8 HGSNAT IDH1 IRAK1 JAK1 KCNMB4 KCTD17 KIF13A KIF18B KRAS LRBA MAPK1 MAT1A NEUROD2 NTS PAX2 PBX3 PEX3 PGP PPARD PYCR2 RALGPS2 RASGRP3 RNF167 RPS6KB2 RRN3 RUNX1 SKOR2 SLC22A15 SLC27A2 SLC4A11 SMAD3 SOX5 SPDEF SYNPO2 TAF9B TAOK2 TESK1 TRIM42 VDR ZBTB34
Column: 12864_2024_10508_MOESM4_ESM.xlsx-Sheet1-Unnamed_508

Genes (49): CLEC3B EWSR1 FA2H GEM GLE1 GNS GPI GRIK5 GUCY1A2 HHAT IDH2 IRAK3 JAK2 KCTD21 KIF13B KIF19 KITLG KSR1 LRP4 MAPK10 MAT2A NEUROG1 NXPH1 PAX3 PBX4 PHB2 PHOSPHO2 PRDM1 RAB4B RANBP3 RCAN1 RNF24 RPS6KC1 RUNX1 RUNX2 SLC28A1 SLC4A2 SLC67A1 SMAD1 SMAD4 SOX7 SPI1 SYNPO2L TAL1 TBL2 TESK2 TRIM44 WBP2 ZBTB37
Column: 12864_2024_10508_MOESM4_ESM.xlsx-Sheet1-Unnamed_509

Genes (49): CLGN EXO1 FAH GFOD1 GLRA1 GPCPD1 GPN1 GRIN2C GUCY2C HIPK1 IDH3G IRAK4 JAK3 KCTD5 KIF14 KIF1B KNDC1 KSR2 LRPPRC MAPK15 MCCC1 NEUROG2 NXPH2 PAX4 PCBP3 PHF12 PIWIL3 PRDM14 RANBP3L RCAN2 RDH13 RNF4 RPS6KL1 RUNX2 RXRA SLC22A2 SLC28A2 SLC4A9 SMAD2 SMAD7 SOX9 SPIC SYT11 TARS2 TELO2 TEX14 TRIM45 WIZ ZBTB38
Column: 12864_2024_10508_MOESM4_ESM.xlsx-Sheet1-Unnamed_510

Genes (49): CLK1 EXOG FAM20C GFOD2 GLRA2 GPLD1 GPNMB GRIN3B GUCY2D HIPK2 IDNK ITPKA JARID2 KDM6A KIF16B KIF1C KNG1 KTI12 LRRK2 MAPK3 MCM2 NFATC1 NXPH3 PAX5 PDX1 PLA2G1B PLA2G2E PRDM15 RANGAP1 RCAN3 RNF7 RXRA RYK SALL1 SCO2 SLC22A23 SLC28A3 SLC5A1 SMAD3 SMARCA1 SP2 SREBF2 TAOK1 TBC1D22A TGFBR1 TICAM1 TRIM47 WT1 ZBTB47
Column: 12864_2024_10508_MOESM4_ESM.xlsx-Sheet1-Unnamed_511

Genes (49): CLK2 EXT1 FAN1 GGCX GLRA3 GPN1 GRK2 GUF1 HIPK3 IFI44 ITPR3 JMJD1C KDR KHK KIF18A KIF20A LAMTOR3 LARS2 LTBR MAPK4 MCM3 NFATC2 OGN PAX6 PER1 PLA2G2E PLA2G2F PRDM16 RAP1GAP RCC1L RNPEP SALL1 SALL2 SBK1 SDHC SLC22A3 SLC29A1 SLC5A4 SMAD4 SMARCA5 SP3 ST18 TBCA TCF12 TGFBR2 TNIP2 TRIM54 YAP1 ZBTB49
Column: 12864_2024_10508_MOESM4_ESM.xlsx-Sheet1-Unnamed_512

Genes (47): CLN6 EXTL2 FANCL GIMAP2 GRK3 GSPT1 HK1 IFI44L JMJD6 KCNIP2 KHDRBS3 KIF18B KIF20B LAMTOR4 LATS1 LATS2 MAD2L2 MAPK6 MCM4 NFATC3 OSGIN2 PAX7 PER2 PLA2G2F PLCD1 PRDM2 RAP1GAP2 RECK RNPEPL1 SALL2 SALL3 SCYL2 SELENOM SLC22A4 SLC29A2 SLC6A9 SMAD5 SMC1A SP4 STAT1 TCAP TCF15 TGFBR3 TPX2 TRIM55 YY1 ZBTB5
Column: 12864_2024_10508_MOESM4_ESM.xlsx-Sheet1-Unnamed_513

Genes (49): CLPB EYA1 FARSB GIMAP4 GLRB GRK4 GSPT2 H6PD HK2 IFIH1 JOSD1 KCNJ10 KIF19 KIF21A LAMTOR5 LCK LIG1 MAGI2 MAPK7 MCM6 NFATC4 OSTN PAX9 PGR PLA2G3 PLEKHA3 PRDM4 RAP1GDS1 RGCC S100A6 SALL3 SANBR SATB1 SCYL3 SESN1 SLC22A5 SLC29A3 SLC9A5 SMC3 SNAI1 SP5 STAT3 TCF21 TERF1 TIE1 TRAF6 TRIM56 ZBTB11 ZBTB6
Column: 12864_2024_10508_MOESM4_ESM.xlsx-Sheet1-Unnamed_514

Genes (48): CLPX EYA2 FAT2 GIMAP6 GLTPD2 GRK5 GTPBP1 HACL1 HNMT IFT27 KAT2A KCNJ13 KIF1B KIF20B KIF21B LEF1 LIG3 LIMK1 MALT1 MAPK8 MCM8 NFE2 PACRG PBX3 PHOX2B PLCD1 PRDM5 RAPGEF1 RGL1 S100A8 SATB1 SATB2 SELENOI SLC22A7 SLC29A4 SLC9A8 SMG6 SMOX SNAI2 SP6 STAT4 TCF23 TK2 TLN1 TRIM58 TRIP6 ZBTB16 ZBTB7A
Column: 12864_2024_10508_MOESM4_ESM.xlsx-Sheet1-Unnamed_515

Genes (49): CLSTN1 EYA3 FAXDC2 GIMAP8 GLUD1 GSK3B GTPBP10 HADH HPGDS IGF1R KAT2B KCNK17 KIF1C KIF2A KIF5B LEP LMTK2 MAML1 MAP2K1 MAPK9 MCM9 NFE2L1 PALM PBX4 PITX1 PLCD3 PROX1 PSMA1 RAPGEF2 RGL2 SATB2 SEPHS1 SETDB1 SETX SLC23A1 SLC2A1 SNCA SOX1 SP7 SRXN1 STAT5A TCF24 TKFC TLN2 TRIM62 TRPM4 UFL1 ZBTB18 ZBTB7C
Column: 12864_2024_10508_MOESM4_ESM.xlsx-Sheet1-Unnamed_516

Genes (47): CLSTN2 EYA4 FBLIM1 GIMD1 GLUL GSPT1 GTPBP4 HADHA HPRT1 IGHMBP2 KAT5 KCNK4 KIF20A KIF2B KIT LGALS3 MAP1LC3B MAP3K12 MAPKAPK2 MCMDC2 NFE2L2 PANX1 PCBP1 PITX2 PLD3 PROX2 PXK RAPGEF3 RGN SETX SF1 SGK1 SIM1 SLC23A2 SLC2A11 SND1 SOX10 SP9 STAT5B SUOX TCF3 TLK1 TMEM201 TRIM63 USF1 ZBTB2 ZEB1
Column: 12864_2024_10508_MOESM4_ESM.xlsx-Sheet1-Unnamed_517

Genes (48): CLSTN3 F10 FBLN1 GK GMDS GSPT2 GUF1 HAO1 HS2ST1 IKBKB KAT6B KCNK7 KIF20B KIF2C KLHL2 LMTK2 LONP2 MAP1LC3C MAP3K5 MARK1 MELK NFE2L3 PARK7 PDX1 PKNOX1 PLPP1 PRRX1 RAB35 RAPGEF4 RGP1 SF3A3 SGK2 SIM1 SIM2 SLC24A1 SLC2A12 SNX1 SOX11 SPI1 STOX1 TCF4 TECR TLK2 TMEM67 TRIM65 WNK1 ZBTB26 ZFAT
Column: 12864_2024_10508_MOESM4_ESM.xlsx-Sheet1-Unnamed_518

Genes (46): CLVS1 F13A1 FBLN2 GLDC GMPS GSS GUSB HAO2 HS3ST1 IKBKE KAT8 KCNN1 KIF21A KIF3A KLHL7 LRRK1 MAP2K3 MAP3K6 MARK2 MERTK NFIA PARPBP PER1 PKNOX2 PLSCR1 PRRX2 RAG2 RAPGEF5 RGS1 SGMS1 SIM2 SIRT1 SIRT3 SLC24A2 SLC2A13 SNX2 SOX12 SPIC STOX2 TCFL5 TMOD2 TMX2 TNIK TRIM66 ZBTB3 ZFHX2
Column: 12864_2024_10508_MOESM4_ESM.xlsx-Sheet1-Unnamed_519

Genes (46): CLVS2 F2 FBLN5 GLE1 GNAI1 GTF2F2 GZMM HCAR2 HS3ST2 INO80 KATNA1 KCNQ4 KIF21B KIF3B KLRK1 LRRK2 MAP2K6 MAP4K1 MARK4 MET NFIB PCSK9 PER2 PLAG1 PNPLA1 PTF1A RAPGEF6 RGS10 RNF34 SGMS2 SIRT1 SIX1 SLC24A3 SLC2A5 SLU7 SNX4 SOX13 SREBF2 TAL1 TCOF1 TMOD3 TNK2 TP53I3 TRIM67 ZBTB33 ZFHX3
Column: 12864_2024_10508_MOESM4_ESM.xlsx-Sheet1-Unnamed_520

Genes (46): CLYBL F5 FBLN7 GLRA1 GNAI3 GTPBP1 H6PD HCK HS3ST3A1 INSR KATNAL1 KCNS1 KIF2A KIF3C KMT2A LYN MAP3K1 MAPK12 MAST1 MINK1 NFIC PDCD6IP PGBD2 PLAGL1 PNPLA2 PURA RAPGEFL1 RGS12 S100A8 SH3KBP1 SIX1 SIX2 SLC24A4 SLC2A6 SNRPC SNX9 SOX14 ST18 TBX10 TDG TMSB10 TP53RK TRIM68 TXNDC17 ZBTB34 ZFP1
Column: 12864_2024_10508_MOESM4_ESM.xlsx-Sheet1-Unnamed_521

Genes (46): CMPK1 F7 FBN1 GLRA2 GNAL GTPBP10 HABP2 HCN1 HS3ST3B1 INSRR KATNAL2 KCNS2 KIF2B KIF4A KYAT1 MAK MAP3K11 MAPK14 MAST2 MKKS NFIL3 PDCL3 PGR PMS1 PNPT1 PURB RASA1 RGS2 S100G SIK1 SIX2 SIX3 SLC24A5 SLC2A8 SORL1 SOX17 STAT1 SUPT4H1 TBX15 TENM1 TMSB15A TPK1 TRIM72 TXNRD2 ZBTB37 ZFP14
Column: 12864_2024_10508_MOESM4_ESM.xlsx-Sheet1-Unnamed_522

Genes (45): CNBD2 F8 FBN2 GLRA3 GNAO1 GTPBP4 HAGH HELQ HS3ST4 IPPK KCMF1 KIF2C KIF5A KYAT3 LETM1 MAP2K2 MAP3K13 MAPKAPK5 MAST3 MKNK1 NFIX PDGFA PHOX2B PMS2 POLE PURG RASA2 RGS4 SH3GL1 SIK3 SIX3 SIX4 SLC25A1 SLC2A9 SOX2 SPARCL1 STAT3 TBX18 TCEA1 TENM2 TMSB15B TRIB1 TRIM9 ZBTB38 ZFP62
Column: 12864_2024_10508_MOESM4_ESM.xlsx-Sheet1-Unnamed_523

Genes (44): AFG2A CNDP1 DRC11 F9 FBP1 GNAS GTPBP8 HDAC1 HFM1 HS3ST5 KCTD10 KIF3A KIF5B KYNU LRRC8E MAP2K3 MAP3K2 MASTL MKNK2 MMD NFKB1 PDGFC PIF1 POLA1 POP5 RAD23B RASA4B RGS6 SH3YL1 SIX4 SIX6 SKAP1 SLC25A12 SLC30A1 SOX21 STAT4 TBX19 TCEA3 TENM4 TMSB4X TRIB2 TRIP12 ZBTB47 ZFP92
Column: 12864_2024_10508_MOESM4_ESM.xlsx-Sheet1-Unnamed_524

Genes (45): AFG2B CNDP2 DRC11L FA2H FBXL19 GLRB GNAT3 GUCY1A2 HDAC11 HIBADH HS6ST1 KCTD13 KIF3B KIF5C L3MBTL3 MAP2K4 MAP3K7 MAT1A MCOLN1 MLH1 MVK NFKB2 PDGFD PITX1 POU1F1 PPM1D RARA RASAL1 RGS7 SIX6 SKAP2 SKIL SLC25A13 SLC30A10 SNX3 SOX3 STAT5A TBX20 TERF1 THAP11 TNNC1 TRIM24 TRIP4 ZBTB49 ZIC2
Column: 12864_2024_10508_MOESM4_ESM.xlsx-Sheet1-Unnamed_525

Genes (45): CNGA1 FAH FBXL5 GLUD1 GNL2 GUCY2C HDAC2 HINT1 HS6ST2 IRAK2 KDM1A KIF3C KIF6 LDB1 MAP2K5 MAP4K2 MAT2A MLKL NADK2 NFX1 PDGFRA PITX2 POU2F1 PPM1E RARB RASAL2 RGS8 SKIL SKOR1 SLC25A14 SLC30A2 SLC33A2 SLK SNX6 SOX30 SPP1 STAT5B TBX21 TERT TNNC2 TRAF6 TRIO TRPS1 ZBTB5 ZIC3
Column: 12864_2024_10508_MOESM4_ESM.xlsx-Sheet1-Unnamed_526

Genes (46): CNGA2 FAM20C FBXO11 GLUL GNL3L GUCY2D HDAC3 HIPK1 HS6ST3 ITK KDM1B KIF4A KIF7 LDHA LRPPRC MAP2K6 MAPK3 MCCC1 MORC2 NEK4 NFXL1 NOX5 PDGFRB PKNOX1 POU2F3 PPM1F RASAL3 RAX RGS9 SKOR1 SKOR2 SLC25A15 SLC30A3 SMG1 SOAT2 SOX5 SPTAN1 STOX1 TBX22 TFAP2B TNNI3 TRAF7 TRPM6 TTF2 ZBTB6 ZIC5
Column: 12864_2024_10508_MOESM4_ESM.xlsx-Sheet1-Unnamed_527

Genes (46): CNGA3 FAN1 FBXO39 GLYR1 GOT1 GUF1 HDAC4 HIPK2 HUNK ITM2B KDM2A KIF5A KIFC1 LDLR LRRFIP1 MAP3K1 MAPK6 MCM2 MSH2 NFYB NRBP1 ORAI1 PDPN PKNOX2 POU3F1 PPM1G RASGEF1A RBAK RHOH SKOR2 SLC25A17 SLC30A4 SMAD1 SNRK SOX6 SPTB SPTBN4 STOX2 TBX3 TFE3 TNNT1 TRIM31 TRPM7 TYR ZBTB7A ZKSCAN5
Column: 12864_2024_10508_MOESM4_ESM.xlsx-Sheet1-Unnamed_528

Genes (46): CNGB1 FANCL FBXO40 GMDS GOT2 HACL1 HDAC5 HIPK3 HUWE1 ITM2C KDM3A KIF5B KIT LECT2 LSM14A MAP3K11 MAPK7 MCM3 MSH3 NHLH1 OXSR1 P2RX2 PDYN PLAG1 POU3F2 PPP1CA RASGEF1C RBPJ RIC1 SLC25A19 SLC30A5 SMAD1 SMAD2 SOX7 SPEG SPTBN5 STARD6 SUB1 TBX4 TFEB TNNT2 TRIM32 TRRAP TYW5 ZBTB7C ZKSCAN7
Column: 12864_2024_10508_MOESM4_ESM.xlsx-Sheet1-Unnamed_529

Genes (46): CNGB3 FARSB FECH GMPS GPHN HAO1 HDAC6 HK1 IDNK ITPK1 KDM3B KIF5C KRAS LGALS13 LYAR MAP3K13 MAPK8 MCM4 MSH6 NHLH2 PANK2 PECR PKD1L2 PLAGL1 POU3F4 PPP1CB RASGRF1 RBPJL RIN2 SLC25A20 SLC30A6 SMAD2 SMAD3 SOX9 SPHK1 SRC SUZ12 SYT5 TBX5 TFEC TNNT3 TRIM35 TTBK1 UBR1 ZEB1 ZNF140
Column: 12864_2024_10508_MOESM4_ESM.xlsx-Sheet1-Unnamed_530

Genes (46): CNNM1 FAT2 FER1L5 GNA13 GPN1 HAO2 HDAC7 HK2 IGF1R JAK1 KDM4B KIF6 KSR1 LHPP LYL1 MAP3K14 MAPK8IP1 MCM6 MTHFD1 NKX1-2 PASK PENK POLA1 POU4F1 PRUNE1 PSTPIP2 RASGRF2 REL RIN3 SLC25A21 SLC30A7 SMAD3 SMAD4 SP110 SRC SRP54 TAL1 TCF12 TECPR1 TFRC TOR1AIP1 TRIM39 TTBK2 UBR2 ZFAT ZNF146
Column: 12864_2024_10508_MOESM4_ESM.xlsx-Sheet1-Unnamed_531

Genes (46): CNNM2 FAXDC2 FER1L6 GNA14 GPR31 HAPLN1 HDAC8 HNRNPU IKBIP JAK2 KDM4C KIF7 KSR2 LMNB2 MAEL MAP3K15 MAPKAP1 MCM8 MTHFD1L NKX2-2 PDK1 PEX14 POT1 POU4F2 PTP4A3 RASA3 RASGRP1 RELA RINL SLC25A23 SLC30A8 SMAD4 SMAD5 SP2 SRP68 SRPK2 TARDBP TCF15 TGFB2 TICAM2 TPGS1 TRIM46 TTK UBR3 ZFHX2 ZNF148
Column: 12864_2024_10508_MOESM4_ESM.xlsx-Sheet1-Unnamed_532

Genes (46): CNNM3 FBLIM1 FGD1 GNA15 GPT2 HAPLN2 HDAC9 HOXB13 IKBKB JAK3 KDM5A KIFC1 KTI12 LNPK MAF MAP3K19 MAPKAPK2 MCM9 MTOR NKX2-3 PGF PHKG1 POU1F1 POU4F3 PTPN12 RASGRP2 RFX2 ROCK1 SCN1B SLC25A24 SLC30A9 SMAD5 SMAD6 SP3 SRP72 STK10 TBPL1 TCF21 THAP1 TLR1 TPM2 TRIM50 TWF1 UBR4 ZFHX3 ZNF174
Column: 12864_2024_10508_MOESM4_ESM.xlsx-Sheet1-Unnamed_533

Genes (46): CNNM4 FBLN1 FGD2 GNAI1 GRAMD1B HAPLN3 HDDC2 HPRT1 IKBKE KATNA1 KDM5B KIT LARS2 LNX1 MAFA MAP3K2 MAPRE1 MCMDC2 MTPAP NKX2-4 PHB1 PI4KA POU2F1 POU6F2 PTPN2 RASGRP3 RFX3 RP2 SLC10A6 SLC25A25 SLC31A1 SMAD6 SMARCA4 SP4 STAB2 STK11 TBX10 TCF23 THAP12 TLR6 TPM3 TRIM59 TXK UBR5 ZFP1 ZNF182
Column: 12864_2024_10508_MOESM4_ESM.xlsx-Sheet1-Unnamed_534

Genes (46): CNOT4 FBLN2 FGD3 GNAI3 GRAMD2A HBEGF HDHD2 HSD11B1 ILKAP KATNAL1 KDM5C KRAS LATS2 LNX2 MAFB MAP3K20 MARCKS MELK MUSK NKX2-5 PHIP PI4KB POU2F3 PPARA PTPN6 RCC1L RFX5 RPS15 SLC13A5 SLC25A26 SLC31A2 SMARCA4 SMARCB1 SP5 STK17A STRAP TBX15 TCF3 TKT TPM4 TPP1 TRIM7 TYK2 UBR7 ZFP14 ZNF189
Column: 12864_2024_10508_MOESM4_ESM.xlsx-Sheet1-Unnamed_535

Genes (45): CNOT6 FBLN5 FGD5 GNAL GRHPR HACL2 HCAR2 HELZ2 HSD17B1 KATNAL2 KDM6A KSR1 LIG1 MAFF MAP3K21 MARVELD3 MERTK MYH1 NKX2-6 PIBF1 PIK3R6 POU3F1 PPARD PTPN7 RETNLB RFX6 RPS27L SLC16A3 SLC25A27 SLC32A1 SMARCB1 SMYD3 SP6 STK17B SUPT16H TBX18 TCF4 TLR4 TPPP TRIM71 TULP1 TYRO3 UPF1 ZFP62 ZNF2
Column: 12864_2024_10508_MOESM4_ESM.xlsx-Sheet1-Unnamed_536

Genes (44): CNOT6L FBLN7 FGD6 GNAO1 GRIN2B HCK HEXA HSPA5 INMT KCNAB1 KDM7A KSR2 LIG3 MAFK MAP3K3 MAST2 MET MYH11 NKX2-8 PICALM PIM1 POU3F2 PQBP1 PTPRH RFX7 RGCC RPS6 SLC17A3 SLC25A28 SLC33A1 SMYD3 SNAI1 SP7 STK24 SUPT6H TBX19 TCF7L1 TMEM192 TPPP3 TUT1 UCK1 USP13 ZFP92 ZNF202
Column: 12864_2024_10508_MOESM4_ESM.xlsx-Sheet1-Unnamed_537

Genes (44): COASY FBN1 FGG GNAS GRIN3A HCN1 HEXB HSPA8 INSR KCNMB3 KDM8 KTI12 LMTK2 MAJIN MAP3K4 MAT2B MINK1 MYH14 NKX3-2 PIK3AP1 PKLR POU3F3 PRDM1 PTRH1 RFX8 RGL1 RPS6KA1 SLC25A22 SLC25A3 SLC34A2 SNAI1 SNAI2 SP9 STK26 SVIL TBX20 TCF7L2 TMEM266 TPR UBA5 UCK2 USP16 ZIC2 ZNF217
Column: 12864_2024_10508_MOESM4_ESM.xlsx-Sheet1-Unnamed_538

Genes (42): COL1A1 FBN2 FHL1 GNAT3 GRK2 HELQ HGF HSPA9 IFT54 INSRR KDR LARS2 MAP1S MAP3K7 MAVS MKKS MYH15 NKX6-1 PIK3CG PKN1 POU3F4 PRDM14 PTRH2 RFXANK RGL2 RPS6KA3 SLC25A32 SLC26A2 SLC35A1 SNAI2 SNAPC3 SPDEF STK3 SYK TBX21 TCFL5 TNNC1 UHMK1 UHRF1 USP20 ZIC3 ZNF24
Column: 12864_2024_10508_MOESM4_ESM.xlsx-Sheet1-Unnamed_539

Genes (43): COL2A1 FBP1 FHL2 GNL2 GRK3 HFM1 HIBCH HSPE1 IP6K1 KEL KIF11 LATS2 MAP3K8 MAU2 MBP MKNK1 MYH2 NKX6-3 PIK3R1 PLK1 POU4F1 PRDM15 RAD1 RGP1 RORA RPTOR SLC25A36 SLC34A1 SLC35A2 SNAPC3 SOX1 SPI1 STK31 SYNE2 TBX22 TEAD1 TOP2A TRAK1 ULK1 USP22 USP3 ZIC5 ZNF260
Column: 12864_2024_10508_MOESM4_ESM.xlsx-Sheet1-Unnamed_540

Genes (43): COL3A1 FBXL19 FHL5 GNL3L GRK4 HINT1 HIPK1 HSPH1 IP6K2 KIF12 KIT LIG1 MAP3K9 MAX MC1R MKNK2 MYH7 NMI PITPNM1 POMK POU4F2 PRDM16 RAD51C RGS1 RORB RTKN SLC25A38 SLC35A3 SLC38A3 SOX1 SOX10 SPIC STK32A SYNE3 TBX3 TEAD4 TOP2B TRIM36 ULK2 USP33 USP39 ZKSCAN5 ZNF263
Column: 12864_2024_10508_MOESM4_ESM.xlsx-Sheet1-Unnamed_541

Genes (43): COL5A2 FBXL5 FKBP7 GNPNAT1 GRK5 HINT3 HIPK2 HUNK IP6K3 KIF13A KLHL13 LIG3 MAP4K2 MBD1 MC4R MLH1 MYH7B NOBOX PITPNM2 POU4F3 PRDM2 PRKAA1 RAG1 RGS10 RORC RUNDC1 SLC25A4 SLC35A5 SLC39A1 SOX10 SOX11 SPZ1 STK32B TACO1 TBX4 TFAP2A TOX3 TRIM63 ULK4 USP44 USP5 ZKSCAN7 ZNF277
Column: 12864_2024_10508_MOESM4_ESM.xlsx-Sheet1-Unnamed_542

Genes (44): COLEC11 FBXO11 FKBP9 GOT1 GRM7 HIPK3 HM13 HYOU1 IPMK KIF13B KLHL20 LMTK2 LONP2 MAP4K3 MBD2 MCM10 MLKL MYH9 NPAS2 PKD2 POU6F2 PRDM4 PRKAB1 REXO1 RGS12 RPS3 SBF2 SLC25A41 SLC35B3 SLC39A13 SOX11 SOX12 SREBF2 STK32C TAF7 TBX5 TFAP2B TPCN1 TRIOBP USP45 VRK1 XAF1 ZNF140 ZNF280C
Column: 12864_2024_10508_MOESM4_ESM.xlsx-Sheet1-Unnamed_543

Genes (43): COMP FBXO39 FLYWCH1 GOT2 GSDMA HK1 HMCES IARS2 IPPK KIF14 KLHL21 LRRK1 MAP4K4 MBD3 MCM2 MORC2 MYLK NPAS3 PLAT PPARA PRDM5 PRKD2 RGS2 RNASE1 RPTOR SCG5 SLC25A45 SLC35B4 SLC39A2 SOX12 SOX13 ST18 STK33 TAPBPL TCF12 TFAP2C TPD52 TRPM7 USP49 VRK2 ZCRB1 ZNF146 ZNF280D
Column: 12864_2024_10508_MOESM4_ESM.xlsx-Sheet1-Unnamed_544

Genes (44): COQ6 FBXO40 FNTB GPD1L GSDMB HK2 HP IDE IRAK2 KIF16B KLHL42 LRP6 LRRK2 MAP4K5 MBD5 MCM8 MSH2 MYLK2 NPAS4 PLCG1 PPARD PRKD3 PRKDC RGS4 RNASE12 RREB1 SCGB1A1 SLC25A47 SLC35C1 SLC39A4 SOX13 SOX17 STAT1 STK35 TCF15 TFAP2D TFRC TPD52L1 TTBK1 USP51 VRK3 ZMAT5 ZNF148 ZNF281
Column: 12864_2024_10508_MOESM4_ESM.xlsx-Sheet1-Unnamed_545

Genes (45): COQ8A FECH FOXP1 GPHN GSDMD HMMR HPN IDH1 IRF2BPL KIF18A KLHL9 LPL LRRC38 LSG1 MAPK1 MCM10 MDM2 MSH3 MYLK4 NPM1 PLCL1 PPARGC1A PROX1 PTK2B RGS6 RNASEH2A RRN3 SEC23A SLC25A48 SLC35H1 SLC39A5 SOX17 SOX2 STAT3 STK36 TCF21 TFAP2E TGFBI TPPP TTBK2 UTRN WEE1 ZNF174 ZNF287 ZNF593
Column: 12864_2024_10508_MOESM4_ESM.xlsx-Sheet1-Unnamed_546

Genes (45): COX17 FER1L5 FOXP2 GPN1 GSK3B HNRNPU HPSE2 IDH2 ITCH KIF18B KLKB1 LRP4 LRRC3C LYN MAPK10 MCM2 MEF2A MSH6 MYO10 NR0B1 PLCL2 PRDM1 PROX2 PXK RGS7 RNASEL RUNX1 SEC23B SLC25A5 SLC35D2 SLC39A7 SOX2 SOX21 STAT4 STK39 TCF23 TFDP2 THBS1 TPR TTLL1 VAT1 WEE2 ZNF182 ZNF317 ZNFX1
Column: 12864_2024_10508_MOESM4_ESM.xlsx-Sheet1-Unnamed_547

Genes (45): CPA2 FER1L6 FOXP3 GPR31 GSPT1 HPSE2 HSPA5 IDH3G ITK KIF19 KMT2A LRP6 LRRCC1 MAK MAPK15 MCM3 MEF2B MTHFD1 MYO16 NR0B2 PLG PRDM14 PRRX1 RAF1 RGS8 RNGTT RUNX2 SERPINA1 SLC25A53 SLC35F1 SLC39A9 SOX21 SOX3 STAT5A STK4 TCF3 TFE3 THBS4 TPST1 TTLL11 VAT1L WNK2 ZNF189 ZNF335 ZSWIM4
Column: 12864_2024_10508_MOESM4_ESM.xlsx-Sheet1-Unnamed_548

Genes (45): CPA4 FGD1 FOXP4 GPT2 GSPT2 HRG HSPA8 IDNK ITPK1 KIF1B KMT2B LRRC41 LRRK2 MAP2K2 MAPK3 MCM4 MEF2D MTHFD1L MYO19 NR1D1 PLPP3 PRDM15 PRRX2 RET RGS9 RPAP2 RUNX3 SERPINA11 SLC26A1 SLC35F2 SLC4A11 SOX3 SOX30 STAT5B STK40 TCF4 TFEB THRA TRIM21 TTLL12 WNK3 WRN ZNF2 ZNF33B ZSWIM8
Column: 12864_2024_10508_MOESM4_ESM.xlsx-Sheet1-Unnamed_549

Genes (43): CPA6 FGD2 FPGS GRAMD1A GSR HSD17B12 HSPA9 IFI44 ITPKC KIF1C KMT2C LRRC8A LTF MAP2K3 MAPK4 MCM6 MET MTOR MYO1A NR1D2 PLSCR4 PRDM16 PSMC3IP RIC1 RIPK3 RXRA SACM1L SERPINA5 SLC35F4 SLC4A2 SOX30 SOX5 STKLD1 STOX1 TCF7L1 TFEC TLN1 TRIM37 TTLL3 WNK4 WT1 ZNF202 ZNF366
Column: 12864_2024_10508_MOESM4_ESM.xlsx-Sheet1-Unnamed_550

Genes (44): CPB1 FGD3 FRRS1 GRAMD1B GSS HSPA5 HTRA1 IFI44L ITSN1 KIF20A KMT5A LRRK1 LXN MAP2K4 MAPK6 MCM8 METTL21A MTPAP MYO1B NR1H2 PMCH PRDM2 PTF1A RIN2 RNASEL RXRG SERPINA6 SGSH SLC26A11 SLC35F6 SLC4A9 SOX5 SOX6 STOX2 STRADA TCF7L2 TGIF1 TLN2 TRIM68 TTLL4 XDH XYLB ZNF217 ZNF367
Column: 12864_2024_10508_MOESM4_ESM.xlsx-Sheet1-Unnamed_551

Genes (44): CPB2 FGD5 FSTL1 GRAMD1C GSTM3 HSPA8 HTRA2 IFIH1 JADE2 KIF20B KMT5B LRRK2 LY6E MAP2K5 MAPK7 MCM9 METTL6 MUSK MYO1C NR1H4 PNOC PRDM4 PURA RIN3 SALL1 SCYL1 SERPINA7 SLC26A3 SLC36A1 SLC5A1 SMPD4 SOX6 SOX7 STRADB TAL1 TCFL5 THAP1 TLR2 TRIM8 TTLL5 XPNPEP1 YES1 ZNF24 ZNF408
Column: 12864_2024_10508_MOESM4_ESM.xlsx-Sheet1-Unnamed_552

Genes (43): ACVR1B CPD FGD6 FSTL4 GRHPR GTF2F2 HSPA9 HTRA3 IFT27 JAK1 KIF21A KSR1 LTBR LY6H MAP2K6 MAPK8 MCMDC2 MFHAS1 MYH1 MYO1D NR1I2 POMC PRDM5 PURB RINL SALL2 SERPINB1 SHPK SLC26A4 SLC36A2 SLC5A4 SOX7 SOX9 STRAP TBX10 TEAD1 THRA TMA16 TRIML1 TTLL6 XPNPEP3 ZNF260 ZNF41
Column: 12864_2024_10508_MOESM4_ESM.xlsx-Sheet1-Unnamed_553

Genes (44): ADPGK CPE FGG FSTL5 GRIN2B GTPBP1 HSPE1 HTRA4 IGF1R JAK2 KIF21B KSR2 LUC7L LYAR MAP3K1 MAPK9 MCPH1 MFN2 MYH11 MYO1E NR2C1 PPARGC1A PRMT5 PURG RP2 SALL3 SERPINB10 SIK2 SLC26A5 SLC36A3 SLC6A9 SOX9 SP2 SSU72 STYK1 TBX15 TEAD4 THRB TMCO1 TRIML2 TTLL7 XXYLT1 ZNF263 ZNF410
Column: 12864_2024_10508_MOESM4_ESM.xlsx-Sheet1-Unnamed_554

Genes (44): AKT2 CPM FHL1 FTH1 GRIN3A GTPBP10 HSPH1 HYAL4 IGHMBP2 JAK3 KIF2A LACTB LYAR LYPD1 MAP3K11 MAPKAPK2 MECOM MICAL3 MYH14 MYO1G NR2C2 PPP2CA PROX1 RAD23B RPS27L SATB1 SERPINB11 SLC26A6 SLC36A4 SLC9A5 SOSTDC1 SP2 SP3 SYK TBX18 TDP2 TFAP2A TLX1 TMEM201 TRMT112 TTLL9 ZACN ZNF277 ZNF423
Column: 12864_2024_10508_MOESM4_ESM.xlsx-Sheet1-Unnamed_555

Genes (44): BRD2 CPN1 FHL2 FTHL17 GRK2 GTPBP4 HUNK IARS2 IKBKB JAKMIP1 KIF2B LAP3 LYPD6 LYRM4 MAP3K13 MARK1 MECP2 MICALL1 MYH15 MYO1H NR2E3 PRKN PROX2 RAD50 RPS6 SATB2 SERPINB12 SLC26A7 SLC37A1 SLC9A8 SP3 SP4 STK16 TAB1 TBX19 TFAP2B TIMM50 TLX2 TMEM70 TRPC6 TUBGCP2 ZC3HC1 ZNF280C ZNF438
Column: 12864_2024_10508_MOESM4_ESM.xlsx-Sheet1-Unnamed_556

Genes (44): BRSK1 CPO FHL5 FTO GRK3 GTPBP8 HYOU1 IDE IKBKE JARID2 KIF2C LATS2 LYPD6B LZTFL1 MAP3K14 MARK2 MED12 MICALL2 MYH2 MYO3B NR2F2 PRL PRRX1 RAD51 RPTOR SERPINB2 SETX SLC26A8 SLC37A2 SP4 SP5 STK25 TAB2 TBX20 TFAP2C TLX3 TMC6 TNN TSC2 TUBGCP3 USB1 ZCCHC13 ZNF280D ZNF445
Column: 12864_2024_10508_MOESM4_ESM.xlsx-Sheet1-Unnamed_557

Genes (44): CAMK1 CPS1 FKBP7 FUS GRK4 GUCY1A2 HACL2 IARS2 IDS KAT2A KIF3A LCMT1 MAD1L1 MALT1 MAP3K15 MARK4 MEF2A MID1 MYH7 MYO5A NR3C1 PRNP PRRX2 RAD51AP1 RUNDC1 SERPINB5 SIM1 SLC26A9 SLC37A3 SP5 SP6 STK38 TAB3 TBX21 TFAP2D TNNC1 TP63 TRPM4 TUBGCP5 TWIST2 XRCC1 ZCCHC14 ZNF281 ZNF467
Column: 12864_2024_10508_MOESM4_ESM.xlsx-Sheet1-Unnamed_558

Genes (44): CDK11B CPSF3 FKBP9 FXN GRK5 GUCY2C IDE IFIH1 IMPDH1 KAT2B KIF3B LGALS13 MAD2L1 MAP2K2 MAP3K19 MAST1 MEF2B MID2 MYH7B MYO5B NR3C2 PRTN3 PTF1A RAD51B SBF2 SERPINB7 SIM2 SLC27A2 SLC37A4 SP6 SP7 STK38L TAF1 TBX22 TFAP2E TNNI3 TP73 TWF1 TYR VDAC1 XRN1 ZCCHC17 ZNF287 ZNF483
Column: 12864_2024_10508_MOESM4_ESM.xlsx-Sheet1-Unnamed_559

Genes (42): CDK17 CPXM2 FLYWCH1 G2E3 GRM7 GUCY2D IDNK IFT27 INO80 KAT5 KIF3C LGMN MAF MAP2K6 MAP3K2 MAST2 MEF2C MIER1 MYH9 MYO5C NR4A2 PSEN1 PURA RARA SCG2 SERPINB9 SIRT1 SLC27A3 SLC38A1 SP7 SP9 TAMM41 TAOK2 TBX3 TFCP2L1 TNXB TRPS1 TYROBP UNC5C ZCCHC2 ZNF317 ZNF484
Column: 12864_2024_10508_MOESM4_ESM.xlsx-Sheet1-Unnamed_560

Genes (42): CDK4 CPZ FNTB GALNT1 GRPEL1 GUF1 IFI44 IGHMBP2 INSR KAT6B KIF4A LMLN MAFB MAP3K13 MAP3K20 MAST3 MEF2D MIF MYLK MYO6 NR4A3 PSPN PURB RARB SEC23A SERPINC1 SIX1 SLC27A4 SLC38A10 SP9 SPI1 TAOK1 TBX4 TFDP2 TGFBR3L TPM2 TSHZ1 TYRP1 USH1G ZCCHC24 ZNF335 ZNF496
Column: 12864_2024_10508_MOESM4_ESM.xlsx-Sheet1-Unnamed_561

Genes (41): CDK5R1 CRABP1 FOXP1 GALNT2 GSK3B IFI44L IHH INSRR KAT8 KIF5A LMTK2 MAG MAP3K14 MAP3K21 MASTL MEIS1 MLH1 MYLK2 MYO7A NR5A1 PTCH1 PURG RAX SEC23B SERPINE2 SIX2 SLC28A1 SLC38A11 SPI1 SPIC TAOK3 TBX5 TFE3 TNK1 TPM3 TSHZ3 TYW5 UTRN ZCCHC4 ZNF33B ZNF516
Column: 12864_2024_10508_MOESM4_ESM.xlsx-Sheet1-Unnamed_562

Genes (42): BLTP3B CDKN1A CRABP2 FOXP2 GALNT3 GSPT1 HACL1 IFIH1 IL18R1 IPPK KCMF1 KIF5B LNPEP MAGED1 MAP3K3 MAPK8 MAT1A MEIS2 MLKL MYLK4 MYO7B NR5A2 PTH RAD23B RBAK SEMA3C SERPINE3 SIX3 SLC28A2 SLC38A2 SPIC SREBF2 TBCK TCF12 TFEB TPM4 TSSK1B TWIST2 UXT ZCCHC7 ZNF366 ZNF521
Column: 12864_2024_10508_MOESM4_ESM.xlsx-Sheet1-Unnamed_563

Genes (42): CHKB CRACR2A DRC11 FASTKD4 FOXP3 GALNT4 GSPT2 HADH IFT27 IL18RAP KCTD10 KIF5C LNX1 MALT1 MAP3K4 MAT2A MAT2B MEN1 MLPH MYO10 MYO9A NR6A1 PTHLH RAD50 RBPJ SEMA3E SERPING1 SIX4 SLC28A3 SLC38A4 SREBF2 ST18 TCF15 TFEC TPR TSSK4 UBP1 UPB1 VAPB ZCCHC8 ZNF367 ZNF536
Column: 12864_2024_10508_MOESM4_ESM.xlsx-Sheet1-Unnamed_564

Genes (42): CKMT1A CRB1 DRC11L FOXP4 GART GSR HADHA IGF1R IL1R1 KCTD13 KIF6 LNX2 LONP2 MAP3K11 MAP3K7 MBIP MCCC1 MEOX1 MMS19 MYO16 MYO9B NRF1 PTN RARA RBPJL SEMA3G SERPINH1 SIX6 SLC29A1 SLC38A5 ST18 STAT1 TCF21 TEC TGIF1 TREM2 TSSK6 USF3 VASH1 ZCWPW1 ZNF408 ZNF567
Column: 12864_2024_10508_MOESM4_ESM.xlsx-Sheet1-Unnamed_565

Genes (42): CLK3 CRB2 FPGS GATA2 GSS HAO1 IGHMBP2 IL1RAP IRAK2 KDM1A KIF7 LRRK1 MAP3K13 MAP3K8 MCF2 MCM2 MESP1 MSH2 MYO19 N4BP2 NRG1 PTPA RARB REL SEMA4A SERPINI1 SKIL SLC29A2 SLC38A6 STAT1 STAT3 TCF23 TEK THAP1 TRIOBP ULK3 UXS1 VASH2 VAX1 ZCWPW2 ZNF41 ZNF568
Column: 12864_2024_10508_MOESM4_ESM.xlsx-Sheet1-Unnamed_566

Genes (42): CLK4 CRBN FRRS1 GATA3 GTF2F2 HAO2 IFT56 IKBKB IL1RAPL1 ITK KDM2A KIFC1 LRRK2 MAP3K7 MAP3K9 MCF2L2 MCM3 MESP2 MSH3 MYO1A NADSYN1 NRIP1 PTPN1 RAX RELA SEMA4F SERPINI2 SKOR1 SLC29A3 SLC38A8 STAT3 STAT4 TCF3 TEP1 THRAP3 VAPB VAX2 VCL WNK1 ZDBF2 ZNF410 ZNF572
Column: 12864_2024_10508_MOESM4_ESM.xlsx-Sheet1-Unnamed_567

Genes (41): CLP1 CREBBP FSTL1 GATA4 GTPBP1 HCAR2 IKBKE IL1RAPL2 ITM2B KDM5A KIT LSG1 MAP4K2 MAPK3 MCL1 MCM4 MGA MSH6 MYO1B NARS2 NSD1 PTPN11 RBAK REXO4 SEMA4G SESN2 SKOR2 SLC29A4 SLC38A9 STAT4 STAT5A TCF4 TERF1 THRB TTC5 VDR VEZT VIL1 ZDHHC20 ZNF423 ZNF577
Column: 12864_2024_10508_MOESM4_ESM.xlsx-Sheet1-Unnamed_568

Genes (41): CRELD2 DCAF1 FSTL4 GATA5 GTPBP10 HCK IL33R IMPG1 ITM2C KDM5B KRAS LYN MAP4K3 MAPRE1 MCM6 MCUB MITF MSN MYO1C NAV2 NUCKS1 PTPN14 RBPJ RFX2 SEMA5B SFRP2 SLC2A1 SLC39A10 SMAD1 STAT5A STAT5B TCF7L1 TERT TLX1 TUB VEZF1 VIL1 VPS25 ZFAND1 ZNF438 ZNF583
Column: 12864_2024_10508_MOESM4_ESM.xlsx-Sheet1-Unnamed_569

Genes (42): CRNN DGKQ FSTL5 GATA6 GTPBP4 HCN1 IL36R IMPG2 ITPK1 KDM5C KSR1 LONP2 MAK MAP4K4 MARCKS MCM8 MGAT5 MIXL1 MTF1 MYO1D NAV3 NUP98 PTPN4 RBPJL RFX3 SEMA6A SGSM1 SLC2A11 SLC39A11 SMAD2 STAT5B STOX1 TCF7L2 TESK1 TLX2 TULP3 VILL VPS4B VSX2 ZFAND2A ZNF445 ZNF629
Column: 12864_2024_10508_MOESM4_ESM.xlsx-Sheet1-Unnamed_570

Genes (42): CRTAC1 DMPK FTH1 GATAD2B GTPBP8 HDC ILKAP INO80 IYD KDM7A KSR2 LRRK1 MAP2K2 MAP4K5 MASP1 MCM9 MGST2 MKX MTMR3 MYO1E NAXD OLIG1 PTPRD REL RFX5 SEMA7A SH2D3A SLC2A12 SLC39A12 SMAD3 STOX1 STOX2 TCFL5 TESK2 TLX3 TWF1 VPS18 WDR54 WIZ ZFAND2B ZNF467 ZNF630
Column: 12864_2024_10508_MOESM4_ESM.xlsx-Sheet1-Unnamed_571

Genes (42): CRY2 EFEMP1 FTHL17 GCH1 GUCY1A2 HELQ IMMP1L INSR JAK1 KDR KTI12 LRRK2 MAP2K3 MAPK1 MAT1A MCMDC2 MIF MLH1 MTMR4 MYO1G NEK1 OLIG2 PTPRJ RELA RFX6 SESN2 SH2D3C SLC2A13 SLC39A14 SMAD4 STOX2 SUB1 TEAD1 TEX14 TP63 UCHL5 WASF2 WRN WT1 ZFAND3 ZNF483 ZNF639
Column: 12864_2024_10508_MOESM4_ESM.xlsx-Sheet1-Unnamed_572

Genes (42): CRYAB EPHA8 FTO GCM1 GUCY2C HFM1 IMMP2L INSRR JAK2 KIT LARS2 LSG1 MAP2K4 MAPK10 MAT2A ME1 MLST8 MLX MTMR9 MYO1H NEK10 OLIG3 PTPRZ1 RFX2 RFX7 SFRP2 SH3BP1 SLC2A5 SLC39A6 SMAD5 SUB1 SUZ12 TEAD4 TGFBR1 TP73 UHMK1 WASF3 WWTR1 YY1 ZFAND4 ZNF484 ZNF641
Column: 12864_2024_10508_MOESM4_ESM.xlsx-Sheet1-Unnamed_573

Genes (42): BLTP3B CRYL1 ERN2 FUS GDA GUCY2D HIF1AN IMPA1 IPPK JAK3 KLHL13 LATS2 LYN MAP2K5 MAPK15 MATR3 ME2 MLXIP MNAT1 MUL1 MYO3B NEK11 ONECUT1 PYY RFX3 RFX8 SGSM1 SH3BP4 SLC2A6 SLC39A8 SMAD6 SUZ12 TAF1B TFAP2A TGFBR2 TRIM24 WASHC1 XDH ZBTB11 ZFAND5 ZNF496 ZNF644
Column: 12864_2024_10508_MOESM4_ESM.xlsx-Sheet1-Unnamed_574

Genes (42): CRYZ DRC11 FGR FXN GEM GUF1 HIP1 INO80 KATNA1 KLHL20 LIG1 MAK MAP2K6 MAPK3 MBIP MELK MLXIPL MOB1A MVP MYO5A NEK2 ONECUT2 QRFP RFX5 RFXANK SH2D3A SH3BP5 SLC2A8 SLC3A2 SMARCA4 TAF1B TAF1C TFAP2B TGFBR3 TRPS1 ULK1 WASL XPA ZBTB16 ZFAND6 ZNF516 ZNF648
Column: 12864_2024_10508_MOESM4_ESM.xlsx-Sheet1-Unnamed_575

Genes (41): CSF1R DRC11L FN3KRP G2E3 GEN1 HIP1R INPP1 KATNAL1 KLHL21 LIG3 MAP2K2 MAP3K1 MAPK4 MBL2 MERTK MMS22L MOB3C MYCBP2 MYO5B NEK3 ONECUT3 RAB8B RFX6 RORA SH2D3C SH3PXD2A SLC2A9 SLC40A1 SMARCB1 TAF1C TAF2 TFAP2C THG1L TWIST2 UMOD WDR1 XPNPEP1 ZBTB18 ZFHX2 ZNF521 ZNF652
Column: 12864_2024_10508_MOESM4_ESM.xlsx-Sheet1-Unnamed_576

Genes (42): CSK GALNT1 GGTA1 GRK1 H6PD HIPK1 INPP4A IRAK2 KATNAL2 KLHL42 LMTK2 MAP2K3 MAP3K11 MAPK6 MCL1 MET MND1 MRAP MYCN MYO5C NEK5 OSR1 RABEP1 RFX7 RORB SH3BP1 SH3PXD2B SLC30A1 SLC41A1 SMYD3 TAF2 TAF4 TFAP2D TIE1 UBP1 UNK WHAMM XPNPEP3 ZBTB2 ZFHX3 ZNF536 ZNF655
Column: 12864_2024_10508_MOESM4_ESM.xlsx-Sheet1-Unnamed_577

Genes (41): CSNK1A1 GALNT2 GHSR GSK3A HACL1 HIPK2 INPP4B ITIH2 KCNAB1 KLHL9 MAP2K4 MAP3K13 MAPK7 MCM10 MINK1 MNX1 MRAP2 MYO1C MYO6 NEK6 OSR2 RABEP2 RFX8 RORC SH3BP4 SIPA1 SLC30A10 SLC41A2 SNAI1 TAF4 TAF7 TFAP2E TK2 UPF1 USF3 WIPF1 YARS2 ZBTB20 ZFHX4 ZNF567 ZNF662
Column: 12864_2024_10508_MOESM4_ESM.xlsx-Sheet1-Unnamed_578

Genes (41): CSNK1D GALNT3 GIT1 GUK1 HADH HIPK3 INPP5A ITK KCNMB3 KMT2A MAP2K5 MAP3K14 MAPK8 MCM6 MKKS MPG MSTN MYO5A MYO7A NEK7 OTP RACK1 RFXANK RPS3 SH3BP5 SIPA1L1 SLC30A2 SLC41A3 SNAI2 TAF7 TAF9 TFDP2 TKFC USH1G VAX1 WIPF2 ZBTB16 ZBTB21 ZFR ZNF568 ZNF664
Column: 12864_2024_10508_MOESM4_ESM.xlsx-Sheet1-Unnamed_579

Genes (41): CSNK1G1 GALNT4 GIT2 HADHA HIPK4 HK1 INPP5B ITM2B KDM1A KMT2B MAP2K6 MAP3K15 MAPK9 MCPH1 MKNK1 MRE11 MTMR12 MYO5B MYO7B NEK8 OTX1 RALA RORA RPTOR SH3PXD2A SIPA1L2 SLC30A3 SLC43A1 SNAPC3 TAF9 TAL1 TFE3 TLK1 USP13 VAX2 XIRP2 ZBTB26 ZBTB38 ZFR2 ZNF572 ZNF667
Column: 12864_2024_10508_MOESM4_ESM.xlsx-Sheet1-Unnamed_580

Genes (41): CSNK1G2 GART GLCE HAO1 HK2 HKDC1 INPP5D ITM2C KDM1B KMT2C MAP3K1 MAP3K19 MAPKAPK2 MDFI MKNK2 MSANTD3 MTMR9 MYO9A MYO9B NEK9 OTX2 RARA RORB RREB1 SH3PXD2B SIPA1L3 SLC30A4 SLC43A2 SOX1 TAL1 TARDBP TFEB TLK2 USP14 VDR ZBTB3 ZDHHC2 ZGRF1 ZNF185 ZNF577 ZNF668
Column: 12864_2024_10508_MOESM4_ESM.xlsx-Sheet1-Unnamed_581

Genes (41): CSNK1G3 GATA2 GLI1 HAO2 HNRNPU HTATIP2 INPP5F ITPK1 KDR KMT2E MAP3K11 MAP3K2 MARK1 MDM2 MLH1 MSC MYC MYO9B MYOC NIM1K OVOL2 RARRES2 RORC RRN3 SIPA1 SLC30A5 SLC43A3 SLIT2 SOX10 TARDBP TBL1XR1 TFEC TNIK UTRN VEZF1 ZBTB33 ZHX1 ZMAT1 ZNF207 ZNF583 ZNF683
Column: 12864_2024_10508_MOESM4_ESM.xlsx-Sheet1-Unnamed_582

Genes (41): ABRAXAS1 CSNK2A2 GATA3 GLI2 HBB HSD17B1 HYKK INPP5K IYD KIF11 KMT5A MAP3K13 MAP3K20 MARK2 ME1 MLKL MSGN1 MYCBP2 MYOCD N4BP2 NLK PARK7 RASA1 RPA1 RUNX1 SIPA1L1 SLC30A6 SLC44A1 SLPI SOX11 TBL1XR1 TBPL1 TGIF1 TNK2 VCAM1 VSX2 ZBTB34 ZHX2 ZMAT2 ZNF629 ZNF704
Column: 12864_2024_10508_MOESM4_ESM.xlsx-Sheet1-Unnamed_583

Genes (41): ACTN3 CSRP1 DRC11 GATA4 GLI3 HBE1 HSPA5 ILK JAK1 KIF12 KMT5B MAP3K14 MAP3K21 MARK4 MEF2D MORC2 MSH2 MYO9A MYOD1 NADSYN1 NME1 PAX1 RASGRF1 RPA2 RUNX2 SIPA1L2 SLC30A7 SLC44A3 SLX4 SOX12 TBPL1 TBX10 THAP1 TP53RK VCL WBP2 ZBTB37 ZHX3 ZMAT3 ZNF630 ZNF711
Column: 12864_2024_10508_MOESM4_ESM.xlsx-Sheet1-Unnamed_584

Genes (41): ACTN4 CSRP2 DRC11L GATA5 GLIS3 HBQ1 HSPA8 IRAK1 JAK2 KIF13A KSR1 MAP3K15 MAP3K3 MAST1 MEP1B MSH2 MSH3 MYO9B MYOM1 NARS2 NME2 PAX2 RASL11B RPS3 RUNX3 SIPA1L3 SLC30A8 SLC44A5 SMAP2 SOX13 TBX10 TBX15 THRA TPK1 VCP WIZ ZBTB38 ZMAT4 ZNF174 ZNF639 ZNF713
Column: 12864_2024_10508_MOESM4_ESM.xlsx-Sheet1-Unnamed_585

Genes (41): AGBL5 CSRP3 GATA6 GLRA1 HCAR2 HSPA9 IRAK1BP1 ISG20 JAK3 KIF13B KSR2 MAP3K19 MAP3K4 MAST2 MET MSH3 MSH6 MYOM2 MYOZ1 NAV2 NME4 PAX3 REEP1 RPTOR RXRA SLC30A9 SLC45A1 SLX4 SNCA SOX14 TBX15 TBX18 THRB TRIB1 VIL1 WT1 ZBTB46 ZMIZ1 ZNF318 ZNF641 ZNF75D
Column: 12864_2024_10508_MOESM4_ESM.xlsx-Sheet1-Unnamed_586

Genes (41): AJUBA CTH GATAD2B GLRX3 HCK HSPE1 IRAK3 ISG20L2 KATNA1 KIF14 KYAT1 MAP3K2 MAP3K7 MAST3 MFF MSH6 MSL3 MYRIP NAMPT NAV3 NME6 PAX4 REEP2 RREB1 RXRG SLC31A1 SLC45A2 SMAP2 SOCS3 SOX17 TBX18 TBX19 TLX1 TRIB2 VILL YAP1 ZBTB47 ZMIZ2 ZNF644 ZNF764 ZNF862
Column: 12864_2024_10508_MOESM4_ESM.xlsx-Sheet1-Unnamed_587

Genes (41): ABCB10 ARPC1A CTPS1 GBE1 GLRX5 HCN1 HSPH1 IRAK4 JOSD1 KATNAL1 KIF16B KYAT3 MAP3K20 MAP3K8 MASTL MFN1 MSX1 MTHFD1 NAXD NBEA NBL1 NME7 PAX5 RELN RRN3 SALL1 SLC31A2 SLC45A3 SOCS5 SOS2 SOX2 TBX19 TBX20 TLX2 TRIM24 VIM YBX3 ZBTB49 ZMYM2 ZNF648 ZNF770
Column: 12864_2024_10508_MOESM4_ESM.xlsx-Sheet1-Unnamed_588

Genes (41): ACHE ARPC1B CTPS2 GCH1 GNAL HDC HUNK ITPKA KATNA1 KATNAL2 KIF18A LACC1 MAP3K21 MAP3K9 MAT1A MFSD1 MSX2 MTHFD1L NBEAL2 NCAPG2 NEK1 NMNAT1 PAX6 REN RUNX1 SALL2 SLC32A1 SLC45A4 SOCS6 SOX21 SPATA13 TBX20 TBX21 TLX3 TRIO VIPAS39 YY1 ZBTB5 ZMYM3 ZNF652 ZNF771
Column: 12864_2024_10508_MOESM4_ESM.xlsx-Sheet1-Unnamed_589

Genes (41): ACTN4 ARPC3 CUBN GCM1 GNAS HELQ HYOU1 ITPKB KATNAL1 KCNMB3 KIF18B LALBA MAP3K3 MAP4K2 MAT2A MGST2 MTA3 MTOR NBR1 NCF1 NEK10 NMNAT3 PAX7 RER1 RUNX2 SALL3 SLC33A1 SLC46A1 SOCS7 SOX3 SPDYA TBX21 TBX22 TP63 TRNT1 VLDLR ZBTB10 ZBTB6 ZMYM4 ZNF655 ZNF782
Column: 12864_2024_10508_MOESM4_ESM.xlsx-Sheet1-Unnamed_590

Genes (40): ADA2 AVIL CUTC GDA GNPTAB HFM1 IARS2 KATNAL2 KDR KHK KIF19 LANCL1 MAP3K4 MAP4K3 MCCC1 MGST3 MTERF1 MTPAP NCF2 NEK11 NPR1 PAX9 RETNLB RUNX3 SATB1 SLC34A2 SLC46A2 SOS2 SOX30 SPRY2 TBX22 TBX3 TP73 TRPM6 VPS4B ZBTB11 ZBTB7A ZMYM5 ZNF662 ZNF79
Column: 12864_2024_10508_MOESM4_ESM.xlsx-Sheet1-Unnamed_591

Genes (40): AGXT B9D2 CXXC1 GEM GNS HIBADH IDE KDM8 KIF11 KIF1B LARGE2 LATS1 MAP3K7 MAP4K4 MCM2 MICALL1 MTF1 MTRR NCF4 NCKAP1 NEK2 NPR2 PBX3 RGMA RXRA SATB2 SLC35A1 SLC46A3 SOX5 SPX TBX3 TBX4 TRPM7 TRPS1 WASF2 ZBTB16 ZBTB7C ZMYND11 ZNF664 ZNF792
Column: 12864_2024_10508_MOESM4_ESM.xlsx-Sheet1-Unnamed_592

Paper: PMC11167949 (part 15 of 24)
